Paper: PMC11233666
Source: Rummagene, which extracts columns of genes from supplementary tables. Genes are given as human symbols even where the study used another organism, and not in the table's order.

Column: 41598_2024_Article_66525.nxml-Table_1-Unnamed_4
Genes (12): ACSS3, AOC2, CLN8, EMSY, ITGAX, MLLT3, POMT2, SLC17A2, TTC29, ULK3, ZFP42, ZNFX1

Column: 41598_2024_Article_66525.nxml-Table_2-Database; 41598_2024_Article_66525.nxml-Table_3-Database
Genes (20): ADAM21, AFF2, BAP1, COL4A5, CPEB1, ERBB2, FAM47A, GPR45, HSP90AA1, INTS13, IRAK1, KDM5C, KDM6A, MAGED1, NHS, RTL9, SH3TC1, ULK3, WNK3, ZMYM3

Column: 41598_2024_66525_MOESM1_ESM.xlsx-Korean_120_Fisher_exact_test-Gene; 41598_2024_66525_MOESM1_ESM.xlsx-korean_Logrank_Total_OS-Gene; 41598_2024_66525_MOESM1_ESM.xlsx-korean_Logrank_Male_OS-Gene; 41598_2024_66525_MOESM1_ESM.xlsx-korean_Logrank_Female_OS-Gene; 41598_2024_66525_MOESM1_ESM.xlsx-korean_Logrank_Total_DFS-Gene; and 2 more
Genes (9): ACSS3, ARSF, BAP1, ERBB2, FAM47A, JADE3, KDM5C, KDM6A, SCRN1

Column: 41598_2024_66525_MOESM2_ESM.xlsx-Korean_96_Fisher_exact_test-Gene; 41598_2024_66525_MOESM2_ESM.xlsx-korean_Logrank_Total_OS-Gene; 41598_2024_66525_MOESM2_ESM.xlsx-korean_Logrank_Male_DFS-Gene; 41598_2024_66525_MOESM2_ESM.xlsx-korean_Logrank_Female_DFS-Gene; 41598_2024_66525_MOESM2_ESM.xlsx-korean_Logrank_Total_DFS-Gene; and 2 more
Genes (11): AFF2, ASXL3, CDCA7, CLN8, COL1A2, COL4A5, DNAH1, DNAH5, FREM1, LRPPRC, NHS

Column: 41598_2024_66525_MOESM3_ESM.xlsx-RECA-EU_Fisher_exact_test-Gene; 41598_2024_66525_MOESM3_ESM.xlsx-RECA-EU_Logrank_Total_OS-Gene; 41598_2024_66525_MOESM3_ESM.xlsx-RECA-EU_Logrank_Male_OS-Gene; 41598_2024_66525_MOESM3_ESM.xlsx-RECA-EU_Logrank_Female_OS-Gene; 41598_2024_66525_MOESM3_ESM.xlsx-RECA-EU_Logrank_Total_DFS-Gene; and 2 more
Genes (60): ACSS3, ADAM21, AFF2, ALG13, AOC2, AR, ASXL2, ASXL3, AVPR2, BAP1, BCOR, BRWD3, CDCA7, CELSR1, CFP, CLN8, COL4A5, CPEB1, CYLC1, DYSF, ERBB2, FAM47A, FRMD7, FRMPD4, GPR45, GPRASP3, HAUS7, HSP90AA1, IRAK1, ITIH6, JADE3, KDM5C, KDM6A, LPAR4, LRP12, MAGEB10, MAGEB16, MAGED1, MAP3K15, MED14, NCOA6, NHS, NOX1, PABPC3, PRRG3, SCAF1, SCRN1, SH3TC1, SMC1A, SYTL4, TBC1D8B, TET2, TFDP3, TRO, ULK3, USP51, WNK3, ZMYM3, ZNF318, ZNF449

Column: 41598_2024_66525_MOESM4_ESM.xlsx-TCGA_451_Fisher_exact_test-Gene; 41598_2024_66525_MOESM4_ESM.xlsx-TCGA_Logrank_total_OS-Gene; 41598_2024_66525_MOESM4_ESM.xlsx-TCGA_Logrank_Male_OS-Gene; 41598_2024_66525_MOESM4_ESM.xlsx-TCGA_Logrank_Female_OS-Gene; 41598_2024_66525_MOESM4_ESM.xlsx-TCGA_Logrank_total_DFS-Gene; and 2 more
Genes (66): ACSS3, ADAM21, AFF2, ALG13, AOC2, AR, ARSF, ASXL2, ASXL3, AVPR2, BAP1, BCOR, BRWD3, CDCA7, CELSR1, CFP, CLN8, COL4A5, CPEB1, CYLC1, DYSF, ERBB2, FAM47A, FRMD7, FRMPD4, GABRQ, GPR45, GPRASP3, HAUS7, HSP90AA1, INTS13, IRAK1, ITIH6, JADE3, KDM5C, KDM6A, LPAR4, LRP12, MAGEB10, MAGEB16, MAGED1, MAP3K15, MED14, NBPF10, NCOA6, NHS, NOX1, PABPC3, PRRG3, RTL9, SCAF1, SCRN1, SH3TC1, SMC1A, SYTL4, TBC1D8B, TET2, TEX13A, TFDP3, TRO, ULK3, USP51, WNK3, ZMYM3, ZNF318, ZNF449
